Paper: PMC6536031
Gene lists read by software from the paper's tables and supplementary files (Rummagene). Names were converted to human gene symbols, whatever the organism studied; row order is not kept.

Column: aoi-2019-03-169.nxml--Gene_Name
Caption: the Beacon Designer Program (BioRad, Italy) within the sequences of the genes shown in **Table II**  Primers used for qPCR analysisGAPDHRev Primerβ2MActinβAQP5CAV1COX2MGB1MUC5ACPGDSTNFαTGFβ1LTF
Genes (7): AQP5, CAV1, GAPDH, LTF, MT-CO2, MUC5AC, SCGB2A2
